Paper: PMC13774421
Gene lists read by software from the paper's tables and supplementary files (Rummagene). Names were converted to human gene symbols, whatever the organism studied; row order is not kept.

Column: 41531_2026_1459_MOESM1_ESM.docx-11-Gene; 41531_2026_1459_MOESM1_ESM.docx-16-gene
Genes (8): CHCHD2 GBA1 LRRK2 PARK7 PINK1 PRKN SNCA VPS35
